Paper: PMC10906455
Source: Rummagene, which extracts columns of genes from supplementary tables. Genes are given as human symbols even where the study used another organism, and not in the table's order.

Column: jciinsight-9-162621-s010.pdf-1-EEA1
Genes (9): ARL13B, BBS2, BBS4, HGS, NDUFA7, PRKCA, STAM, STX3, VPS4B

Column: jciinsight-9-162621-s010.pdf-12-RDH5
Genes (7): CTNNA1, GAR1, GPR179, GRM6, NYX, OPA3, TMEM126A

Column: jciinsight-9-162621-s010.pdf-12-RGS9BP
Genes (6): CRX, GNAT1, GNAT2, GRK1, RHO, ROM1

Column: jciinsight-9-162621-s010.pdf-14-WDR19
Genes (5): DMD, IFT140, IFT172, IFT38, IFT81

Column: jciinsight-9-162621-s010.pdf-14-Unnamed_0
Genes (5): AHI1, IFT27, RP1, RPGR, RPGRIP1L

Column: jciinsight-9-162621-s013.xlsx-Proteomic_data-Unnamed_1
Genes (12): CCDC6, CEP170B, CFAP418, DPYSL3, HGS, LZIC, NDUFA7, PGS1, POLR3C, RAB28, STAM, TFG

Column: jciinsight-9-162621-s015.xlsx-sheet_1-Gene_Symbol_5
Genes (93): A2M, ACTN1, AHCYL1, AHCYL2, ALDH1L1, ALKBH8, ALS2, AP3D1, ARIH2, BBS9, CAMK2B, CAP1, CAPN2, CFAP418, COL5A2, CRTAC1, CRYAA, CUL4B, DCTN4, DDX31, DENND5A, DES, DGAT1, DNAH7, DNM1L, DNM2, ELP2, ELP3, EML5, ERC1, FASN, FBXO3, FBXO34, FLNC, FSD1L, FXR1, GFPT1, GRIPAP1, HDAC6, HP1BP3, HRG, HUWE1, KIDINS220, KIF26A, KLHDC4, KTN1, LAMA5, LCP2, LRBA, LRP1, MADD, MAPK8IP3, MPDZ, MVP, MYCBP2, NLK, NONO, NPEPPS, PGAM1, PLOD2, PLOD3, PPP1R10, PPP2R2C, PRMT5, PSPC1, PUS7, RAB28, SCRN1, SFPQ, SMARCA5, SMYD4, SNTG1, SOWAHB, TAOK2, THRAP3, TNKS, TOX4, TRAPPC10, TRAPPC8, TRAPPC9, TRIO, UBR4, USP40, USP9X, VAV3, VPS18, VPS39, VTN, WDR1, WDR48, WRN, YBX3, ZNF574

Column: jciinsight-9-162621-s015.xlsx-sheet_1-Gene_Symbol_6
Genes (116): ABAT, ADD2, AKT3, ARIH2, ARRB1, ATL1, ATP5F1A, BBS9, C7orf25, CAMK2B, CAMK2D, CFAP418, COPS2, CRYAA, CRYBB2, CTHRC1, DCTN4, DDX19A, DENND5A, DES, DGAT1, DNAJA2, DNPEP, DOCK2, DPH7, DUSP3, DYSF, EEF1A1, EEF1G, EPB41L5, ESRRB, FASN, FBXO3, FERMT2, FKBP5, FKBP8, FRYL, GALC, GFRAL, GGCT, GPHN, GPS1, GRPEL1, GSTA1, GUCY1A1, HACL1, HBB, HPRT1, HSPB1, HTATSF1, HUWE1, IAH1, IGLL1, KRT75, KTN1, LRRC8D, MAPK8IP3, MAT2A, MEIOC, METAP2, METTL26, MINDY3, MPRIP, MTPN, MVP, MYCL, MYL6, NCOA1, NME3, NTF3, NUBP2, OSBPL6, PAK2, PCMT1, PCYT2, PEBP1, PFN2, PIP4K2C, PKHD1, PM20D2, PMPCA, PPAT, PPIA, PPP2R2B, PPP3CB, PPP3CC, PRDX6, PRUNE1, RAB28, RAB3IP, RCC2, REDIC1, RUFY2, SCRN1, SEC14L5, SEC23IP, SF3B3, SH3GLB2, SKP1, SOWAHB, TBCE, TBR1, TGFB1I1, TMX3, TNK2, TUBB6, UCHL1, USP9X, WARS1, XDH, XIRP2, YWHAE, YWHAZ, ZNF140, ZNF804A, ZNFX1

Column: jciinsight-9-162621-s016.xlsx-Fig_4B-Name
Genes (66): ABCD2, ABHD10, ACAA2, ACADVL, ACSF2, APEX1, AUH, CARS2, CHCHD2, CISD1, CPT1A, CYCS, DCAKD, DGUOK, EXOG, FAHD2A, FAM162A, FECH, GCDH, GRPEL1, HAGH, HSDL1, HSPE1, IDH3B, ISCU, LETM1, LETMD1, LRPPRC, LYPLA1, MCCC2, MIMS1, MMAB, MRPL3, MRPL46, MRPL52, MRPL9, MRPS21, MRPS34, NDUFA7, NDUFAF1, NDUFB11, NDUFV2, NIF3L1, NIPSNAP1, NT5M, OXNAD1, PDE12, PDHA1, PGS1, PICK1, PITRM1, PMPCB, PRDX2, PUS1, RARS2, RHOT1, RNASEH1, SLC25A3, SOD2, STOML2, SURF1, TIMCC, TMEM126B, TOMM70, TRNT1, YRDC

Column: jciinsight-9-162621-s016.xlsx-Fig_S8B-Unnamed_0
Genes (31): MFSD2A, SLC12A2, SLC12A5, SLC12A6, SLC12A9, SLC16A1, SLC16A2, SLC16A3, SLC17A7, SLC1A1, SLC1A2, SLC1A6, SLC1A7, SLC20A2, SLC24A1, SLC24A3, SLC25A3, SLC2A13, SLC33A1, SLC38A1, SLC38A3, SLC4A10, SLC4A5, SLC4A8, SLC5A3, SLC6A1, SLC6A13, SLC6A15, SLC6A17, SLC6A6, SLC6A9

Column: jciinsight-9-162621-s016.xlsx-Fig_S13-Symbol
Genes (205): ABCA4, ABHD12, ACBD5, ACO2, ADAM9, ADGRV1, ADIPOR1, AFG3L2, AHI1, AIPL1, ALMS1, ARHGEF18, ARL2BP, ARL3, ARL6, ARSG, ASRGL1, ATF6, BBIP1, BBS1, BBS2, BBS4, BBS5, BBS7, BBS9, C1QTNF5, C3, CABP4, CACNA2D4, CAPN5, CC2D2A, CCT2, CDHR1, CEP164, CEP19, CEP250, CEP290, CEP78, CFAP418, CFB, CFH, CHM, CLCC1, CNGA1, CNGB1, CNNM4, COL11A1, COL2A1, CRB1, CRX, CTNNA1, CWC27, DHX38, DMD, DYNC2H1, DYNC2I2, ELOVL4, EMC1, ENSA, ERCC6, ESPN, EXOSC2, FSCN2, GAR1, GNAT1, GNAT2, GNB3, GNPTG, GPR179, GRK1, GRM6, GUCA1A, HARS1, HGSNAT, HK1, HMCN1, HMX1, HTRA1, IDH3B, IFT140, IFT172, IFT27, IFT38, IFT81, IMPDH1, IMPG1, IMPG2, INPP5E, IQCB1, ITM2B, KCNJ13, KCNV2, KIAA1549, KIF11, KIF3B, KIZ, LAMA1, LCA5, LRIT3, LZTFL1, MAK, MERTK, MFN2, MFRP, MFSD8, MKS1, MTTP, MVK, MYO7A, NBAS, NEUROD1, NMNAT1, NPHP1, NPHP4, NR2E3, NR2F1, NRL, NYX, OAT, OFD1, OPA1, OPA3, OPN1SW, OTX2, PAF1, PANK2, PCDH15, PCYT1A, PDE6A, PDE6B, PDE6C, PEX1, PEX7, PGK1, PHYH, PITPNM3, PNPLA6, POC1B, POC5, PRDM13, PROM1, PRPF3, PRPF31, PRPF4, PRPF6, PRPF8, PRPH2, PRPS1, RAB28, RB1, RBP3, RBP4, RCBTB1, RD3, RDH11, RDH12, RDH5, REEP6, RGS9, RGS9BP, RHO, RIMS1, RLBP1, ROM1, RP1, RP1L1, RP2, RP9, RPE65, RPGR, RPGRIP1, RPGRIP1L, RS1, RTN4IP1, SAG, SAMD11, SDCCAG8, SEMA4A, SLC24A1, SLC25A46, SLC4A7, SLC7A14, SNRNP200, SPARC, SPATA7, TEAD1, TMEM126A, TMEM237, TOPORS, TRIM32, TRNT1, TRPM1, TTC8, TUB, TUBGCP4, TUBGCP6, TULP1, UNC119, USH2A, VCAN, WDR19, WFS1, WHRN, ZNF423, ZNF513
